Paper: PMC12127094
Source: Rummagene, which extracts columns of genes from supplementary tables. Genes are given as human symbols even where the study used another organism, and not in the table's order.

Column: CAS-116-1671-s001.pdf-0-Unnamed_0
Genes (22): BMPER, CDK5R2, CNDP1, DNAH6, DPYS, EDN3, EFHD2, FKBP6, GAP43, GPR26, HHATL, KISS1R, MACROH2A2, NKAIN3, NTF3, PPP1R36, PRSS35, RBFOX1, ROPN1L, SFRP5, SYT16, ZNF236
